Paper: PMC12721124
Source: Rummagene, which extracts columns of genes from supplementary tables. Genes are given as human symbols even where the study used another organism, and not in the table's order.

Column: peerj-13-20493-s001.docx-0-S_No; peerj-13-20493-s002.xlsx-Encapsulation-Encapsulation_Efficiency; peerj-13-20493-s003.xlsx-Samples_from_Dr_Shamugar-Unnamed_1; peerj-13-20493-s004.xlsx-Samples-Unnamed_1
Genes (8): C12orf57 C2 C3 C4A C5 C6 C7 C9
